Paper: PMC10338497
Source: Rummagene, which extracts columns of genes from supplementary tables. Genes are given as human symbols even where the study used another organism, and not in the table's order.

Column: 41523_2023_Article_565.pdf-20-CD46
Genes (15): ANG CD14 CD38 CD44 CD5 CD59 CD63 CD74 CD8A IL16 IRF4 LCP2 LSP1 NCF4 VIM
